Paper: PMC4056452 (part 2 of 2)
Gene lists read by software from the paper's tables and supplementary files (Rummagene). Names were converted to human gene symbols, whatever the organism studied; row order is not kept.

Column: NIHMS573627-supplement-2.xlsx-ST7-Unnamed_11
Caption: whole genome (WGS) (n= 42), whole exome (n= 80) or transcriptome sequencing (n= 75) (**Supplementary Tables 1-9**)
Genes (611): ACOT13, TMEM45B, UPB1, APBB2, TIMM17A, CCSER1, SERPINI1, GLIS1, IDH2, CCDC149, MLLT10, POLN, POC5, LYPD5, MTAP, CPD, HERPUD1, SFI1, GBE1, KLC3, NRXN2, PLXNA2, HDIP1, TMC1, KIF5A, PUS7, MUC20, HSD17B12, GABRA3, DIPK1A, TANGO6, TNNI3K, DSCAM, SH3GLB1, GPC5, CCDC148, STX8, ELMO1, RC3H1, CRMP1, PPP1R11, MCMBP, TENM4, UVRAG, AK4, ITK, AKAP9, TNNI3, MGAT4C, GAK, C2CD2, AKT3, MTDH, TMTC1, RAB31, GPR78, STPG2, CERS3, MRFAP1, CLPTM1L, LPCAT3, LRRK2, SHANK2, RIMS1, TMEM132D, ATP11C, BRCA1, SEC24A, PCDH9, FBXO21, OR8U8, ERCC8, CUL2, PTPRQ, CEP350, HERC3, KIRREL3, CD84, KIDINS220, NOS1, SLC2A13, CTU2, PPP4R4, CNTN1, FEZ1, TMEM50B, CPEB1, CDH12, FGF3, MICAL3, CC2D2A, GORASP1, VMP1, PIAS1, CTBP1, CDK6, SVIL, AK7, SUN1, COLEC12, GRM7, TAFA1, KIAA0232, RB1, STK4, PCNX2, IGHMBP2, MAST2, MYRIP, ELOVL6, SH3TC1, CHIC2, ETV6, RHBDL2, NHS, LRP5, PRDM16, KLB, SHC4, FKBP5, FAM135B, MFN1, CYP19A1, UST, LRFN2, DPY19L1, UBE2G2, SACS, HSD11B1, ANKRD31, RBFOX2, LNX1, CLASP1, DENND1A, TNIK, PC, AASDH, NBEA, PTPRN2, PDZD2, MYH10, PLPPR1, LRBA, EIF4G3, SV2C, FCHO2, CD244, ABCA10, DYSF, NLGN1, ZNF16, CORO2A, ABLIM2, WWP2, GALK2, PRKN, CLNK, KRIT1, EYA3, MACO1, LTF, KCND2, WDFY3, ST7, ABCF3, TRIM3, RAP1B, DZANK1, RBSN, ARHGEF6, SMYD3, NR5A2, MPP7, SH3BP4, GPC3, BRWD1, FAM13A, KSR1, ULK2, PLEK2, SGCD, CASC3, DHX15, TBC1D14, RNF214, NKAIN2, XKR4, PRKCZ, AOAH, MTSS1, SBF2, PPP1R9A, DENND2B, PRDM5, STRBP, TTC32, CDK1, ETV4, SPATA31D1, MAP2K5, ZFR, ADAM19, NDUFC2-KCTD14, MGRN1, PIEZO1, ZDHHC9, NTAQ1, DIAPH3, AUH, KIAA0319L, EIF2B5, SUCO, PPM1L, MBOAT2, ANKRD45, AGBL1, ZNF17, IMMP2L, CHST4, ARID1B, LDB2, ARHGAP24, TYW1B, MEMO1, LATS1, FAM53A, TUBD1, ZNF780A, ZC3H12B, MAST4, SPEF2, FGF5, DMTF1, ZKSCAN1, SPSB1, WDR49, DYNLT5, DROSHA, ARL13B, PDE4DIP, SIRAL1, SYT9, NRG1, ADGRB2, NTRK2, WDR93, MB21D2, LMX1A, CARMIL1, SLC2A9, CLTA, USP25, PTPRZ1, TMTC2, MICAL2, MAML2, PRSS3, C2CD3, NPHP4, CHD6, FGD2, ZBTB38, ATXN7L1, CDH11, ZBTB20, EVC2, CACNA1E, GADL1, ST6GAL1, NFX1, FAM193A, TRIM9, RAB11FIP1, ZNF490, RBM19, PDCD10, CCN6, USP32, ITPR1, ZKSCAN7, NUP107, PPP6R3, FBXL18, DTX1, AKAP13, ENOX1, NRIP1, EFCAB11, DAB1, ACOT7, SLC13A1, RELN, WDR1, BTBD1, DDX60, CLUL1, RABGAP1, UBR2, TAF3, CTH, MAGI3, NXPH1, STX18, BBS5, PNPLA8, NR2C2, HOMER2, AFAP1, TICRR, DISP1, AAMDC, LPAR3, SLC16A3, RPTOR, OPCML, KCNE2, ZMAT3, SOS1, TYW1, GLI3, TSPAN12, TMEM128, C5orf22, PODNL1, OPHN1, CTTNBP2, HS3ST3A1, ZFP82, TMCO4, STK32B, GPR158, GPR149, CLN6, AFF1, STK38L, NEDD9, ZNF595, CAPN8, CHD9, NSMCE2, DLGAP5, OSBPL8, VKORC1, HTRA3, YME1L1, BABAM2, TMEM272, CSMD1, SHB, LRP8, DCTN4, COL6A1, TOP3B, MAGI2, EXT2, URAD, THBS4, DGAT1, SLC37A1, AUTS2, IVNS1ABP, FANCI, SCFD2, ADGRL2, CMKLR1, CDH13, YPEL2, AARS2, IQCE, TTC23, DCAF8, CACNA2D1, LMCD1, KBTBD11, RIN2, EPHA7, RNF121, MFSD6, SASH1, LRRC39, LRRC14, TCN2, JAK1, ZBED3, MMP16, SGCB, DGKB, FPGT-TNNI3K, PDZRN4, KIR2DS4, PTDSS1, UVSSA, CNOT2, PRKAR2B, ATG2B, CAPN7, NTRK3, IGF1R, HYDIN, C7, ZSWIM6, NPSR1, MYO5A, TNFRSF19, JARID2, CDH6, ADGRF1, PHLDB3, PLXNA4, NUP153, FAT3, SETD3, OXNAD1, DYRK1A, SYN2, COL22A1, ADAMTS1, AK5, GLT1D1, GRIN2B, ANKRD17, CD8B, DNAH1, PRKCA, YAE1, SLC26A8, ASZ1, UNC5D, GLDC, TENM1, FOCAD, ACAN, SYTL2, DNM3, PPFIA2, PCP4L1, CPEB2, ADAM18, ZFAND1, SHISA6, MAPK10, PDGFRA, LACC1, SCN3A, DLEU7, ANKRD27, CXADR, KCTD8, SRPK2, URB1, AANAT, DMD, PI15, FBXL5, KCNIP4, COG3, ABCC11, SLC2A5, OSBPL1A, NRG3, CCDC15, PWP2, MAOB, ZNF804B, ZNF521, ACER3, CAMK2D, ARPP21, HTT, DDX19B, EYS, GNAT3, CLDN10, SCPEP1, UCK2, GNGT1, RAB35, SSUH2, ELP4, RASSF5, MAP2K1, EGFR, CATSPERE, PRKD1, PEX19, SERPINA10, RIMS4, PRR5L, PCBP2, MYPN, ZFHX3, ZNF718, HIPK4, SDK1, PIGG, STIM2, ZNF792, RNF166, POU2F1, KIF21A, NRCAM, AKNA, SEC61G, GIGYF2, FAM20C, SIPA1L3, RPS6KC1, SLC24A2, ATAD3C, TSC2, LRRTM4, KIAA1217, ACOX3, EBF1, VIPR2, DDX1, PTPRD, SORCS2, ZNF410, ELAPOR2, TESK2, NEGR1, ENO2, SLC24A3, SLCO3A1, RADIL, BRINP3, PCNT, TPTE2, KLHL32, ZCCHC14, ZNF790, CEACAM3, ANO3, PTPRR, ATP8A1, MSANTD2, EML4, CRACD, TP73, DNAJC1, RPH3A, ARL2, ZNF618, RTTN, SPDYE3, SNTG1, ANKIB1, PHACTR3, GNAL, GALNTL6, ZC4H2, CLTCL1, KAZN, GLIPR2, NCALD, TAPT1, NFAT5, APP, LHFPL3, ADGRB1, PTPN13, CATSPERB, PALLD, TMEM132B, AMY2B, ASTN2, SDCCAG8, SKAP1, KCNH1, GMDS, STXBP6, VEGFC, MSH4, AGPAT3, MCC, HTN1, TNPO1, SLC22A23, CADM2, KIF26B, TSHZ1, CPPED1, ZC3H3, NCAM2, PCDH15, KCNK1, ACTL6A, DIP2C, REC8, XXYLT1, ACAP2, ZCWPW1, GNPTAB, VPS50, EXOC2, RASGEF1B, ROBO1, GABRA1, CNTN4, ERBB4, GRIK4, SNCA, ZBTB11, CALCR, SUSD4, DFFB, CYP27B1, LIN28B, LRRC32, HEXIM2

Column: NIHMS573627-supplement-2.xlsx-ST8-Unnamed_9
Caption: whole genome (WGS) (n= 42), whole exome (n= 80) or transcriptome sequencing (n= 75) (**Supplementary Tables 1-9**)
Genes (108): AKAP9, LANCL2, KIAA0319L, CLUL1, SH3BP4, PPP3CB, CNTN1, KCNQ1, XRCC6, LARP4B, ASXL1, DNMT3B, DUSP10, TIMM44, ZC3H7B, MTDH, PPP3CC, MAPKAPK2, AKT3, KIF3B, DIP2C, SZT2, FKBP4, GCN1, PTPRZ1, ZNF274, RPRD2, RABGAP1L, IPO9, ENAH, TSFM, TNR, C2CD5, KDM4C, MLLT10, MAP2K4, RIN2, BTBD1, GABBR1, ASH1L, TTC9B, CHIC2, CAPZA2, PLCB1, WNK1, PNPLA8, DMTF1, ARID4B, PLCB4, VCL, ETV6, PDGFRA, IMMP2L, RALA, ANKIB1, TPM3, KDM5A, CDC42BPA, PI4KB, CKAP5, ATN1, TAF3, DOC2B, RPTOR, PPFIBP1, PDE8B, RTN4, TP53BP1, ARHGAP12, CASC3, SCFD2, INSR, HSF1, EXOC4, LPCAT3, SORCS3, HEPACAM, LRP8, EGFR, GLI3, VDAC1, LRRC49, REST, ATP8A1, RERE, NTRK2, GALNT2, SPART, TASOR2, SEC61G, STK32B, SLC27A1, BCL3, ST7, FAM133B, SPECC1, KMT2C, CDK6, ZFP36L1, TTYH3, ERCC2, PSMD3, KDM4B, KIF5B, DLGAP1, RCOR3, GATC, DTNB

Column: NIHMS573627-supplement-2.xlsx-ST8-Unnamed_10
Caption: whole genome (WGS) (n= 42), whole exome (n= 80) or transcriptome sequencing (n= 75) (**Supplementary Tables 1-9**)
Genes (86): ESYT3, TMED3, IFI44L, CCDC91, PTPRN2, PCGF3, ACTL6B, PLCB1, KIDINS220, CYP27B1, FIG4, TCF3, NTRK2, ATP9A, LAMC2, ANKIB1, LGALS9C, FYB2, MICALL1, SLC24A3, AKAP9, DCAF5, SLAIN2, SPIDR, ITLN1, EGFR, TNR, STK31, MLLT10, SMIM20, PDP1, CORIN, SLCO1C1, STAT6, ALDH7A1, EGLN1, PSMB2, PTPN3, MAP3K13, PHTF2, CDK6, NR5A2, MACROD2, GLI3, NRCAM, LPCAT3, GLDC, PRMT8, BEND5, NTRK1, PCBD2, SSPN, CACNA1C, IL15RA, LY6D, NUCKS1, TTLL9, PCNX2, CPPED1, CFHR5, KIAA1549, USP43, PKD1L1, COX6A1, SPATC1, LAPTM4B, CIT, CENPF, PDGFRA, GPRC5A, TRIM37, SEZ6, SEMA6B, PIWIL2, NTRK3, HDGFL3, BPIFB6, SLC5A12, FANCD2, OCLN, UNC5D, NEK7, PRAME, TAF3, ABLIM2, CNTN1

Column: NIHMS573627-supplement-2.xlsx-ST10a-Unnamed_1
Caption: whole genome (WGS) (n= 42), whole exome (n= 80) or transcriptome sequencing (n= 75) (**Supplementary Tables 1-9**)
Genes (165): IRX5, CCS, EMILIN1, DGKD, CXXC5, CDKN1A, OTUD7B, AUTS2, PODN, NETO2, ROCK2, F11R, MAB21L1, TAL2, CRLF1, ACTN2, TGFBI, PSD4, ITPKB, KCNH5, DUSP23, GPD2, ALPI, BEND3, PRRX1, BCL2L11, CBX4, APH1B, C1orf198, OSBPL3, PTH2R, PLA2G7, CDKL1, WWC1, SFPQ, PHLDA3, SPG7, ZNF672, SPATS2, TLR2, TLR8, IER3, ZNRF1, CCL20, SMPD3, LYSMD1, GALNT2, HS6ST2, GABBR2, ARHGAP1, SCARA3, ARL4A, CMYA5, SNED1, NFAM1, RCC2, NXPH1, MICA, IGDCC3, RIN3, NUDT21, CYP27A1, TACR1, MSR1, SERTAD4, FAM20A, CSTA, N4BP2, CYP3A5, ANKRD18A, GLIS1, FTH1, TNS1, HOXD4, WIPF1, DENND3, FLRT3, HADHB, KCNQ1, BNC1, SESTD1, FRA10AC1, GRAMD2A, L3MBTL4, CDH13, CCDC69, TRIM63, ARNT, THADA, ZCCHC14, POLE4, ATG9A, STEAP3, ABCB4, KYNU, DIO3, C1orf52, FAM20C, HADHA, NABP1, ESYT2, SAT1, IL18R1, VNN1, PDZD2, CLEC5A, SLA, SLFN11, PAX3, PLK3, MBTD1, FPR3, SLC11A1, DOK1, MAP3K2, LMOD1, ATXN1L, CDH11, CSF3R, CYTIP, PLAUR, IL6R, SETDB2, ACTR3, UAP1, TSPAN13, PRDM1, AQP9, WIF1, CFLAR, MTLN, AZGP1, RGL3, CAMSAP1, HSBP1, MID1, MBTPS1, CACNA1D, ATMIN, APLNR, PTK2, MAGED2, PROM2, LBP, SPEG, SLC25A37, THSD7A, PPP1R12B, F5, RILPL2, CFAP20, GLUL, GREM1, PHLPP2, WDR59, NR2F2, RPRM, GM2A, SLC16A10, SFN, FEZ2, EPOR, MMP3, HOXD8, ACMSD

Column: NIHMS573627-supplement-2.xlsx-ST11-Supplementary_Table_11_Germline_SNVs_and_indels_found_in_SJHGG_patients
Caption: whole genome (WGS) (n= 42), whole exome (n= 80) or transcriptome sequencing (n= 75) (**Supplementary Tables 1-9**)
Genes (23): LIG4, LRIG3, ROS1, DNAH17, CSMD1, PARP2, RPGRIP1L, NUP214, TP53, NF1, PRDM9, LAMC2, USP6, KRAS, PCM1, MSH6, ATRX, FLNA, PMS2, CSNK2A1, ATM, PDE4DIP, GTF2H4
